Source: Rummagene, which extracts columns of genes from supplementary tables. Genes are given as human symbols even where the study used another organism, and not in the table's order.

Genes (6): MAOB MIA2 PEX10 RLN1 SNX31 WIF1
Column: aging-13-203158-s007.xlsx-Methylation_drives_genes-Unnamed_4
Caption: level when compared with Black people. (Figure 2, and Supplementary Figure 4, Supplementary Tables 3–**6**)

Genes (12): ACY3 ADH6 CXCL5 DAPL1 DRC1 FABP5 GALR1 MIA2 ORM1 PLAAT5 SIAH3 SLURP1
Column: aging-13-203158-s007.xlsx-Methylation_drives_genes-Unnamed_9
Caption: level when compared with Black people. (Figure 2, and Supplementary Figure 4, Supplementary Tables 3–**6**)

Genes (8): ACY3 CALML3 CXCL5 DAPL1 MAGEA3 MAGEC2 ORM1 SNX31
Column: aging-13-203158-s007.xlsx-Methylation_drives_genes-Unnamed_14
Caption: level when compared with Black people. (Figure 2, and Supplementary Figure 4, Supplementary Tables 3–**6**)

Genes (16): ABCB5 AGT CHRNA3 CYP1A1 CYP2B6 CYP3A4 FOLR3 GHSR SLC17A6 SLC36A3 UGT1A1 UGT1A10 UGT1A8 UGT2B11 UGT2B17 UGT2B7
Column: aging-13-203158-s010.xlsx-Sheet1-Supplementary_Table_9_Comparison_of_multi-omics_key_functional_modules_with_races_differences
Caption: targeting treatment, biological response modifiers, radiotherapy, and related genes set amongst the different races (**Supplementary Table 9**)

Genes (140): AADAT ABCD4 ACAT1 ADI1 ADK ADPGK ADSS2 AGT AGTR2 AGXT AK3 AK4 AKR7A2 ALDH1L2 ALDH5A1 ALDOA AMDHD1 APIP APRT ARG2 ASNS ASS1 ATP1B1 ATP6V1B2 BAD BCHE BTD CAV1 CBR4 CD320 COX15 COX7C COXFA4 CSPG5 CYC1 CYP2A13 CYP2B6 CYP2C18 CYP2C19 CYP2C8 CYP2C9 CYP2D6 CYP2F1 CYP2R1 CYP3A4 CYP3A5 CYP4F12 DDAH1 DHFR DLAT DNAJC30 DUOX1 DUOX2 ECD ECE1 EDN1 EIF6 ELOVL2 ENO1 ENO2 ENO3 ENO4 ESD ETHE1 FAHD1 FBP1 FIGNL1 FMO1 FPGS GALK1 GAPDH GCHFR GCSH GPX3 GSTA1 GSTM5 GUK1 HDAC4 HSP90AA1 IDH3G INSR KHSRP LDHC LMBRD1 LRTOMT MAPDA MTHFD1L MTHFD2 MTHFD2L MTR NAGK NDUFA6 NDUFAF1 NDUFB2 NDUFB4 NDUFB7 NDUFS2 NDUFS4 NDUFS8 NDUFV3 NNT NR1I2 NR4A2 NUDT15 OXCT1 P2RX7 PAFAH1B1 PAOX PCCB PDE1B PFKFB1 PGAM1 PGK1 PHGDH PID1 PKD2 PNKD PPARA PPIF PRDX5 PRKAG2 PTS PTX3 PYCR2 SDHC SDS SHMT1 SLC19A3 SLC25A12 SLC25A13 STAT5B SUCLG1 UGT1A1 UGT2B15 UQCC2 UQCRC1 UQCRC2 UQCRFS1 UST ZBTB20
Column: aging-13-203158-s010.xlsx-Sheet1-Unnamed_4
Caption: targeting treatment, biological response modifiers, radiotherapy, and related genes set amongst the different races (**Supplementary Table 9**)

Genes (20): ADH1A ADH6 ADH7 CAD CYP1A1 CYP2B6 CYP2C8 CYP2C9 CYP4F12 FMO1 FMO3 FMO5 GSTK1 KCNT2 NOS1 UGT2B10 UGT2B15 UGT2B28 UGT2B4 UGT2B7
Column: aging-13-203158-s010.xlsx-Sheet1-Unnamed_8
Caption: targeting treatment, biological response modifiers, radiotherapy, and related genes set amongst the different races (**Supplementary Table 9**)

Genes (10): AKT2 BAK1 BBC3 CDKN1A MAPK1 MDM2 PIK3R1 SLC31A1 TP53 XIAP
Column: aging-13-203158-s010.xlsx-Sheet1-Unnamed_11
Caption: targeting treatment, biological response modifiers, radiotherapy, and related genes set amongst the different races (**Supplementary Table 9**)

Genes (7): A2M BAK1 CYP2B6 CYP2C9 GSTA1 GSTM5 MPO
Column: aging-13-203158-s010.xlsx-Sheet1-Unnamed_16
Caption: targeting treatment, biological response modifiers, radiotherapy, and related genes set amongst the different races (**Supplementary Table 9**)

Genes (22): ACTR5 AKT2 BAK1 CDKN1A CERS1 ELK1 GEN1 GRB2 GTF2H5 INIP MAPK14 MDM2 MEN1 MFAP4 PDE6A PIK3R1 PML STK11 TMEM109 TP53 TRPC3 XRCC2
Column: aging-13-203158-s010.xlsx-Sheet1-Unnamed_25
Caption: targeting treatment, biological response modifiers, radiotherapy, and related genes set amongst the different races (**Supplementary Table 9**)

Genes (78): AKT2 ANGPT2 ASNS B4GALT2 BABAM1 BAX BCL3 BHLHE40 CABP4 CASP3 CBL CDKN1A CHEK2 CIRBP CLOCK CNGB1 CREB1 CYP2R1 DNMT3A ECT2 ERCC2 ERCC3 ERCC5 F11R FANCG FBXO4 FIGNL1 FMR1 GEN1 GNA11 GNB1 GPR88 H2AX HAMP HMGCS1 HMGN1 HYAL3 IMPACT INIP INTS3 ITGB1 JUN JUND KARS1 MDM2 MSH6 MYC N4BP1 NABP1 NEDD4 NIPBL NMU NPHP1 NPTN OPN3 PAXIP1 PCNA PDE1B PER2 PPID PPM1D PTPRK RAD9B RNF168 RNF8 RRM1 SLC1A2 SLC4A10 SNAI2 SPIDR SPRTN TANC1 TP53 UBE2A USP47 UVSSA VCAM1 YY1
Column: aging-13-203158-s010.xlsx-Sheet1-Unnamed_29
Caption: targeting treatment, biological response modifiers, radiotherapy, and related genes set amongst the different races (**Supplementary Table 9**)

Genes (20): AGTR2 ASNS ASS1 ATRX DHFR EDN1 FMR1 FOXO1 FOXO3 GBA1 HNRNPD NR3C1 PCNA PTAFR RAP1A RPL18A SMYD3 SPIDR TIMELESS UGT3A2
Column: aging-13-203158-s010.xlsx-Sheet1-Unnamed_37
Caption: targeting treatment, biological response modifiers, radiotherapy, and related genes set amongst the different races (**Supplementary Table 9**)

Genes (66): ADAM10 ADAM15 AGTR2 AQP1 ARG1 ASNS ATRX BLM BRCA1 CASP9 CDH1 CFLAR CPS1 CTNNA1 CTNNB1 DAXX DDIT4 DDX11 DHFR DNMT3B EGFR EGR1 EPO ERRFI1 F7 FBXO32 FIBIN FMR1 FOXO1 GBA1 GHSR GJB2 HCN3 HMOX1 HNRNPD HSF1 ICAM1 JUP KAT7 KDM3B KIF1B LARP1 MAP4K1 MAPK13 METTL21C MSTN NUCB1 OPA1 PCK2 PDGFB PTGR1 RAD51 RECQL5 RPL18A SERPINF1 SLC31A1 SMYD3 SPIDR TFAP4 TGFB1 TIMELESS UGT3A2 USP8 WDR35 XRN1 ZC3H12A
Column: aging-13-203158-s010.xlsx-Sheet1-Unnamed_41
Caption: targeting treatment, biological response modifiers, radiotherapy, and related genes set amongst the different races (**Supplementary Table 9**)

Genes (45): ABCC1 AKR1C3 AR AXL CABIN1 CNDP2 COMT CREBBP CYP1A1 CYP2B6 CYP3A4 DDT ERCC2 FDFT1 GSR GUSB HMGB1 HSP90AA1 IGF1R JUN KDM4B MDH2 MGST1 MT-CYB MTOR NFE2L2 NR3C1 P4HB PIM1 RSF1 SKP2 SOX2 SPHK1 SQLE STUB1 TIPARP TP53 TYMS UGT1A1 UGT1A10 UGT1A8 UGT2B17 UGT2B7 VAV3 XRCC1
Column: aging-13-203158-s011.xlsx-supplementary_table_10-Unnamed_1
Caption: resistance module were well regulated with each other (Figure 4B, and Supplementary Figure 5F, **Supplementary Table 10**)

Genes (378): AARD ABCB7 ABCC11 ABCC12 ACTL6B ACTR8 ADAD2 ADAMTS9 AHSG AKR1B15 ANKRD30A ANXA8 AOC1 APH1B APLN APOA2 AQP10 ARHGAP36 ARHGDIG ARL10 ARMS2 ART1 ASB17 ASCL2 ASIC5 ATOH7 ATP12A BAIAP3 BIRC2 BIRC5 BMP3 BMPR2 BPIFC BRS3 C15orf62 C16orf78 C19orf67 C1orf185 C2orf80 C5orf46 C6 CALHM3 CAPN12 CARTPT CBR3 CBY3 CCDC122 CCDC138 CCDC87 CCL16 CCL24 CD19 CD247 CD79A CDKL4 CDX4 CEP295NL CFAP141 CFAP45 CFAP77 CGA CIDEC CIROZ CLDN2 CLDN24 CLDN9 CLEC3A CNR2 COL2A1 COLEC10 CPLX2 CPS1 CR2 CRABP2 CROCC CROCC2 CRYGD CSMD2 CST1 CST4 CT45A3 CT45A5 CT45A9 CTNNA3 CTXND1 CXCL1 CXCL17 CXCR5 CXorf49B DAGLA DLGAP3 DNAH11 DNAI2 DUOXA1 DYDC2 EIF2B1 EIF5AL1 ELAVL2 ELMOD1 EME1 EMSY ESM1 ETDB ETV4 EVX2 FADS1 FAM156B FAM174A FAM25C FAM9C FCER2 FCRL5 FGF3 FGF4 FGG FIGNL2 FOXA2 FOXD4 FOXQ1 FOXRED1 FRMD8 FSCB FUT3 FUT7 FXYD4 GABRA1 GABRG2 GABRP GALP GALR2 GARIN1A GC GFAP GGTLC2 GJA3 GJB4 GLRA3 GLYATL3 GOLGA8S GOT2 GPR101 GPR87 GRM3 GRM7 HCN1 HES7 HEXIM2 HNF1A HPR HTR1D HTR3B IFNA6 IGLL5 IGSF10 IL12A IL22RA2 INO80E IRF4 IRX5 ITLN1 ITLN2 KBTBD13 KCNK5 KCNRG KIR3DL1 KLK14 KLK8 KRT1 KRT16 KRT24 KRT28 KRT36 KRT4 KRT5 KRT78 KRT81 KRTAP13-2 KRTAP9-7 LAMA1 LCN1 LENEP LGALS9C LHFPL3 LHFPL4 LIM2 LIN52 LOXHD1 LRIT3 LRRC10 LRRC30 LRRTM2 LRTM1 LRTM2 LY6H LYPD8 MAB21L4 MAGEA8 MAGEC2 MAK16 MAP3K20 MCIDAS MDGA2 MEFV MIA2 MMP13 MS4A1 MS4A8 MT1HL1 MT4 MTFR2 MTLN MUC6 MUCL3 MYH11 MYLK2 MYLK3 MYOZ2 NGB NKD2 NKX6-3 NMU NOL4L NOS2 NPIPB13 NPW NXPE4 OIP5 OLIG2 OPN1MW3 OPRD1 OPRK1 OPRM1 OR10W1 OR14I1 OR1A1 OR2T10 OR4K2 OR51B4 OR51G2 OR5M11 OR7C2 OR7D2 OR7G3 ORM1 OTOP3 OXGR1 PAEP PAGE2B PATE1 PAX6 PCDH17 PCDHA10 PCDHA11 PCDHA12 PCDHA4 PCDHA6 PCDHA8 PCDHGB5 PDK3 PGCKA1 PGLYRP1 PGLYRP4 PKHD1L1 PLBD2 PLCXD2 PLGRKT PNLDC1 PNMA3 PNMA6A POU2AF1 PPDPFL PPP1R17 PPP1R2B PPP1R2C PPP1R42 PRAME PRB2 PRH2 PROC PRRX1 PRSS1 PRSS50 PTPRR PVALB QTGAL RBFOX1 RHBG RHCG RNF186 RSPO4 RXFP2 SAXO2 SCGB1A1 SCUBE2 SEMA3A SEMG1 SEMG2 SERPINA4 SHISA8 SLC16A14 SLC22A31 SLC30A8 SLC3A1 SLC44A5 SLX4IP SMCO2 SMTNL1 SOSTDC1 SOWAHA SPATA31D1 SPATA4 SPINK1 SPINK2 SPINT3 SPMIP8 SRSF12 SSBP2 STAC3 STPG2 SV2B SYCE1 SYNGR4 SYT16 SYT4 TAF1D TAS2R42 TAT TBP TCERG1L TCL1A TDRD1 TDRD15 TEX101 TG TGIF2LY TGM4 TIPE2 TMEM174 TMEM190 TMEM212 TMEM31 TMEM40 TMPRSS11A TMPRSS6 TNFRSF17 TNP2 TPBG TRAIP TRDN TRIM49 TSPY1 TUNAR TVP23C-CDRT4 UBE2QL1 UGT1A8 UGT2A1 UGT2B17 UGT2B7 UNC5A UNC5C UNC5CL UTP15 VTCN1 VTN VWA3A XCR1 ZAN ZFP90 ZFR2 ZIC5 ZNF337 ZNF766 ZNF843 ZNF99 ZP2 ZPLD1 ZSCAN4 ZSWIM6
Column: aging-13-203158-s002.xlsx-mRNA-Supplementary_Table_1A_Race_differences_in_mRNA_level
Caption: showed significant resistance to paclitaxel, 5-Fluorouracil, doxorubicin and gemcitabine. The details are summarized in **Supplementary Tables 1**

Genes (448): AARD ABCB7 ABCC12 ABRA ACKR2 ACOT6 ACTA1 ACTL6B ACTN2 ACTR8 ADAD2 ADGRG7 AGBL1 AGMO AGT AHSG AKR1B15 ALOX12B AMBN AMPD1 ANKRD1 ANKRD2 ANKRD34B AOC1 APH1B APLN APOBEC2 AQP10 ARHGDIG ARHGEF3 ARL10 ARMS2 ART4 ASB17 ASCL2 ASIC5 ATOH7 ATP12A B3GNT3 BDH2 BIRC2 BMPR2 BTBD17 C10orf71 C11orf16 C15orf62 C19orf67 C1orf185 C2orf80 C5orf46 C6orf58 CA3 CACNA1I CACNA2D2 CAMK1D CAMK2A CASQ1 CAVIN4 CBLL2 CBX2 CBY3 CCDC141 CCDC87 CCL16 CCNB3 CDC20 CDKL3 CEP295NL CEP76 CGA CHAT CIROZ CKM CLDN2 CLDN34 CNMD CNTNAP2 COX6A2 CPS1 CR2 CRIP1 CROCC CSRP3 CT45A5 CT45A9 CTCFL CTRB1 CTXND1 CXCL17 CXorf49B CYP1A1 CYP4X1 DAGLA DCPH1 DEFB1 DHRS7C DKK4 DLGAP1 DLGAP3 DLL3 DNAH11 DPEP1 DUSP29 DYNLRB2 ECEL1 ECT2L EIF2B1 EIF2B4 EIF5AL1 EME1 ENO3 EPO EPYC ESM1 EVX2 EXD1 FADS1 FAM111B FAM156B FAM174A FAM25C FAM9C FASTKD3 FCRL5 FGF22 FIGNL2 FOSL1 FOXA2 FOXB2 FOXD4 FOXQ1 FOXRED1 FPR1 FRMD8 FSD2 FUT3 FXYD4 GABRA1 GALP GALR2 GARIN1A GC GCSAM GGTLC2 GJA3 GLDC GLRA3 GNL1 GOLGA8S GOT2 GP2 GPC3 GPR101 GPR12 GPR25 GRAMD2A GRID2 GRIN3A GRM3 GRM7 GRP GRPR GSTO2 H1-5 H4C15 HABP2 HBQ1 HCN1 HES7 HHATL HLA-DMB HMHB1 HNF1A HNRNPUL1 HSPA6 HTR1D HTR3B IFNA6 IGFL4 IGHMBP2 IGLL5 IL12A IL16 IL25 INO80E IRX5 ITGB7 ITLN1 ITLN2 KBTBD13 KCNA7 KCNC2 KCNRG KHDC1 KIR3DL1 KLB KLHL32 KLHL41 KRT1 KRT36 KRT4 KRTAP21-1 LCN1 LHFPL4 LIN52 LMLN LMOD2 LOXHD1 LPXN LRRC3 LRRC31 LRTM2 LY6H LYPD8 MAB21L4 MAGEB17 MAGEC2 MAK16 MAP3K20 MCIDAS MEFV METTL21C MGAM MIA2 MISP MMP13 MS4A8 MT-ATP8 MT-ND4L MT1HL1 MTFMT MTLN MUCL3 MYEOV MYH7 MYH8 MYL2 MYLK2 MYLK3 MYO18B MYOD1 MYOM1 MYOM2 MYOM3 MYOZ2 MYPN NECAB2 NEUROD1 NEUROG3 NKX6-3 NLRP13 NLRP2B NMU NPIPB13 NPW NRAP NRIP3 NRM NUF2 NUP62CL NXPE4 OIP5 OLIG1 OLIG2 OMP OPRD1 OPRK1 OR10G7 OR1A1 OR2T10 OR3A3 OR51B4 OR6K2 OR7C2 OR7D2 ORM1 OTOP3 OXGR1 PAGE2B PAQR9 PAX6 PBOV1 PCARE PCBD2 PCDH17 PCDHA10 PCDHA11 PCDHA12 PCDHA4 PCDHA6 PCDHA8 PCDHAC1 PCDHGB5 PDCD1LG2 PDK3 PGCKA1 PGLYRP1 PGLYRP4 PKHD1L1 PLA2G2A PLA2G4E PLBD2 PLCXD2 PLGRKT PNLDC1 PNMA3 POU2AF1 PPDPFL PPP1R17 PPP1R27 PPP1R2C PPP1R42 PPP2R5A PRAME PRB2 PRDM12 PRKAG3 PROC PRSS2 PTPRR PTX4 PUS1 PVALEF RAP1GAP RAPGEF2 RASGEF1C RBFOX1 REG4 RHBG RLN1 RNASE6 RNF138 RNF186 RPL3L RPP25 RPRML RS1 RXFP1 RYR1 SBK3 SCEL SCGB1D4 SCGB2B2 SCN4A SCRT1 SDK1 SEMG1 SEMG2 SERPINA4 SERPIND1 SHISA8 SI SLC16A14 SLC17A8 SLC22A16 SLC22A31 SLC30A8 SLC32A1 SLC34A3 SLC3A1 SLC44A5 SLFN12L SLN SLX1B SLX4IP SMPX SMTNL1 SMYD1 SOWAHA SPATA4 SPESP1 SPINK1 SPMIP8 SPTA1 SRRM5 SRSF12 SSBP2 STAC3 STMN4 STPG2 SULT1C4 SV2B SYCE1 SYNJ2BP-COX16 SYNPO2L TAS2R42 TAT TBP TCL1A TDO2 TDRD15 TEF TFE3 TG TGM4 TIPE2 TIPE3 TMC1 TMCO5A TMEM151B TMEM174 TMEM31 TMEM40 TNNI1 TNNT1 TNP2 TPBG TRAIP TRDN TRIM31 TRIM49 TRIM54 TRIM55 TRIM72 TTN TUNAR UBAP2 UBE2QL1 UBL4B UCP1 UGT1A1 UGT1A8 UGT2A1 UGT2B11 UGT2B17 UNC45B UNC5C UNC5CL UTP15 UTS2B VGLL2 WBP2NL WNT4 XCR1 ZFP90 ZFR2 ZIM3 ZNF337 ZNF534 ZNF680 ZNF684 ZNF695 ZNF766 ZNF865 ZNF99 ZP2 ZPLD1 ZSWIM6
Column: aging-13-203158-s002.xlsx-mRNA-Unnamed_7
Caption: showed significant resistance to paclitaxel, 5-Fluorouracil, doxorubicin and gemcitabine. The details are summarized in **Supplementary Tables 1**

Genes (453): ABCA12 ABCB5 ABCC12 ACKR1 ACTR8 ADAM2 ADAM7 ADAMDEC1 ADGRG7 AGT AICDA AKAP14 AMBN AMY1C AMZ1 ANKRD1 ANKRD2 ANKRD30B ANKRD34B ANKRD34C ANKRD60 ANKRD66 APH1B APOA2 APOA4 AQP2 ART3 ART4 ASIC5 ASTL ATP12A ATP1B4 ATP6V0A4 ATP6V0D2 ATP8A2 AZU1 B3GNT3 B3GNT6 BARHL1 BMP5 BOD1L2 BPIFC C10orf71 C11orf87 C16orf82 C17orf78 C18orf63 C2CD4B C4BPB C5orf46 C6 C6orf58 CA3 CA6 CACNA1I CACNG3 CALB2 CALHM3 CALML5 CAMKV CAPN12 CAPNS2 CARTPT CATSPERD CBLL2 CBLN2 CCDC122 CCDC169-SOHLH2 CCDC182 CCDC185 CCKBR CCNB3 CD19 CD244 CD247 CD69 CD79A CDC20B CDH18 CDK15 CDKL4 CDX4 CEACAM5 CEMP1 CES3 CFAP107 CHGB CHRM2 CHRM3 CHRNA3 CIDEC CLDN2 CLEC3A CLPSL1 CLRN3 COL2A1 COLEC10 CPLX2 CRYAA CRYGD CSMD3 CST1 CST2 CST4 CTAG2 CXCL2 CYP11B1 CYP2B6 CYP3A4 DAZ2 DBH DCAF12L1 DCPH1 DDX4 DDX53 DHRS2 DKK4 DMRT2 DNAAF3 DNAH8 DNAI2 DPEP1 DRC1 DRGX DUSP5 DYDC2 DYNLRB2 ECEL1 ECT2L EDDM3B EN1 EPYC ERICH3 ERVMER34-1 ETV4 FABP4 FAM156B FAM163B FAM180B FAM187A FAM216B FAM47B FAM9A FCGBP FCRL2 FCRL5 FEZF2 FFAR4 FGA FGF22 FGF3 FGF4 FIBCD1 FLG2 FOLR3 FOSB FOXA2 FOXB2 FOXG1 FOXI1 FOXR2 FRG2C FTHL17 FUT6 FUT7 GABRA1 GABRG2 GHRHR GHSR GJD2 GLDC GLRA3 GLYATL3 GNGT1 GOLGA7B GOT1L1 GPD1 GPHA2 GPR83 GPRC6A GRID2 GRIN2C GRM3 GRM7 GRP GSC2 GSTA1 GZMA H1-5 H2BW1 H3C11 H3C3 H4C15 HABP2 HAO2 HAS1 HBA1 HBA2 HMHB1 HPR HSPA6 HTN3 IAPP ICOS IDI2 IFNA8 IFNK IGLL5 IGSF10 IL21 IL22RA2 IL25 IL6 INSM1 INSM2 IQCJ IRF4 IRGM ITLN2 JAKMIP1 JCHAIN KCNA5 KCNC2 KCNV1 KDM4F KLB KLK13 KLK14 KRT20 KRT24 KRT78 KRTAP13-2 KRTAP16-1 KRTAP20-1 KRTAP22-1 KRTAP4-3 LAMA1 LBP LCE5A LCN1 LEFTY2 LGALS13 LHFPL3 LIPN LKAAEAR1 LRRC30 LRRC40 LUZP2 LY6G6C MAEL MAFA MAGEA1 MAGEA8 MAGEB2 MAGEC2 MAK16 MBD3L1 METTL21C MFSD2A MGAM MROH9 MS4A1 MSLN MT1A MT1M MT4 MUC6 MUCL1 MYEOV NAA11 NCAM2 NEBL NETO1 NEUROG3 NKX1-2 NMBR NME5 NOL4L NOS2 NOTUM NPAS4 NRM NRXN1 NSG2 NWD2 NXPE4 OBP2A OBP2B OPRD1 OPRM1 OR10G7 OR10H3 OR10W1 OR14A16 OR14I1 OR1J4 OR2AG1 OR2T10 OR2T35 OR2T5 OR4A5 OR4N4 OR51G2 OR52H1 OR56B4 OR5C1 OR5J2 OR5K4 OR5M11 OR5T2 OR6J1 OR6K2 OR6K6 OR7G3 OR9Q2 OTC OTOG PAEP PARP15 PATE1 PCARE PCBD2 PCDHA5 PCDHGA3 PDX1 PFN3 PGC PHOX2B PI16 PIWIL1 PLA2G2A PLA2G4D PON3 POU2AF1 POU4F2 POU5F2 POU6F2 PPIAL4G PPP1R27 PPP1R2B PPY PRAMEF18 PRAMEF27 PRAMEF6 PRB4 PRDM9 PRH2 PRKACG PRKCG PRR23B PRR27 PRSS1 PRSS56 PSG6 PVALB PVALEF RAD21L1 RAPGEF2 RBP3 REDIC1 REG4 RHCG RNASE11 RNASE6 RP1 RS1 RSPO4 RTL1 RXFP1 S100A14 S100A7 SACK1A SCEL SCGB2A2 SCGN SEMG1 SEMG2 SERPIND1 SERTM1 SEZ6 SLC16A12 SLC17A6 SLC22A6 SLC24A4 SLC2A2 SLC35G3 SLC36A3 SLC38A11 SLC6A15 SLC6A5 SLPI SMR3A SNTN SPATA31G1 SPATA4 SPINK2 SPINT3 SPMIP5 SPOCK2 SPRR1B SSX4 SSX5 STMN4 SYCP1 SYNJ2BP-COX16 SYNPO2L SYT4 TARM1 TAS2R43 TBC1D3D TCL1A TDO2 TEX101 TEX15 TFE3 TH THSD7A TMEM190 TMEM207 TMEM212 TMEM92 TNFRSF13B TNFRSF17 TNMD TNP2 TRARG1 TRIM55 TRPC5 TSPY2 TSPYL6 TUBA4B UBL4B UGT1A1 UGT1A10 UGT1A8 UGT2B11 UNC5A USH1C USP17L28 UTS2B VAX1 VGLL2 VIP VWA3A WDR38 WFDC12 WFDC5 WNT9B ZAN ZDHHC22 ZNF684 ZNF716 ZSCAN4
Column: aging-13-203158-s002.xlsx-mRNA-Unnamed_14
Caption: showed significant resistance to paclitaxel, 5-Fluorouracil, doxorubicin and gemcitabine. The details are summarized in **Supplementary Tables 1**

Genes (1487): ABCC12 ABCG2 ABHD14A-ACY1 ABHD8 ABL2 ABR ABT1 ACER1 ACKR2 ACOT2 ACOX1 ACSM1 ACSM4 ACTN1 ACTR5 ACYP1 ADAM12 ADAM29 ADAM33 ADAMTS10 ADAMTS18 ADGRA3 ADGRB3 ADGRG5 ADGRG7 ADI1 ADK ADM2 ADNP ADRA1B ADSS2 AFDN AFP AGA AGPAT4 AHSA1 AKR1E2 ALG1 ALG12 ALG9 ALK AMDHD2 ANAPC4 ANGEL2 ANGPTL5 ANK3 ANKFN1 ANKRD1 ANKRD20A1 ANKRD36B ANKRD36C ANKRD46 ANKRD62 ANO5 ANP32E ANTXR1 ANXA8 APIP APLF APLP1 APOBEC1 APOBEC4 APOL4 ARC ARF1 ARF5 ARFIP2 ARG2 ARHGAP11B ARHGAP25 ARHGAP31 ARHGAP42 ARHGAP9 ARHGDIA ARIH1 ARL13B ARL8B ARLN ARMCX4 ARPP21 ARRDC1 ART1 ARX ASB15 ASB2 ASPHD1 ASPHD2 ATAT1 ATF6B ATG4C ATIC ATN1 ATOSA ATP10A ATP5F1B ATP5IF1 ATP5MJ ATP6V0A2 ATP8B3 ATRIP ATXN2 ATXN2L ATXN7L2 ATXN7L3 AUNIP AURKAIP1 AVEN AWAT1 AXDND1 B3GNT3 B3GNT4 B4GAT1 BACC1 BAG5 BAG6 BAK1 BATF2 BBS12 BBS7 BCL11A BCS1L BDKRB1 BDKRB2 BET1L BHLHE40 BHLHE41 BICC1 BMERB1 BMP2 BOD1L2 BOP1 BPIFA1 BPNT2 BRD2 BRD9 BRINP2 BRMS1L BSN BSPH1 BTBD1 BTBD17 BTD BTNL9 BTRC BUD13 BZW1 C10orf120 C10orf95 C12orf76 C14orf132 C14orf93 C16orf82 C17orf75 C18orf32 C19orf44 C19orf84 C1GALT1C1 C1orf52 C2orf72 C3orf38 C4B C4orf33 C6orf89 C8orf34 CAB39 CABS1 CACFD1 CACNA1H CACNA1I CACNA2D4 CACYBP CADPS CALCB CARD19 CARF CARMIL3 CASP1 CAVIN2 CBLC CBLN2 CBX1 CBX2 CC2D1B CCAR1 CCDC134 CCDC137 CCDC142 CCDC170 CCDC171 CCDC177 CCDC183 CCDC197 CCDC33 CCDC42 CCDC50 CCDC54 CCDC85A CCDC92 CCKBR CCL14 CCL23 CCL3 CCL4 CCL4L1 CCN2 CCND1 CCNH CCNI CCNT1 CCP110 CCR5 CCT4 CCZ1 CD163 CD163L1 CD1A CD1B CD226 CD33 CD3G CD84 CDC26 CDC34 CDC42SE1 CDH17 CDH6 CDK2AP2 CDKL4 CDKN1B CDR2L CDRT15 CDS1 CDSN CEACAM21 CEBPG CEMP1 CENPW CEP20 CFAP157 CFAP20DC CFAP210 CFAP52 CFAP54 CFAP70 CGGBP1 CHCHD4 CHMP2A CHN1 CHRNB2 CHST1 CHSY3 CIB2 CISD3 CKS2 CLCC1 CLCN1 CLCNKB CLEC10A CLEC3A CLEC4C CLK2 CLSTN2 CLTC CMC1 CMC2 CMKLR2 CNIH1 CNNM1 CNOT1 CNOT6 CNTRL COG5 COIL COL19A1 COL20A1 COL27A1 COL6A2 COL6A5 COL6A6 COL9A3 COMMD2 COMMD4 COPB1 COPZ1 COX19 COX6C COX8C COXFA4 CPPED1 CR2 CRACD CRELD1 CRIP2 CRIPTO3 CRISPLD1 CRKL CRYZ CSGALNACT2 CSNK1D CSRP1 CST6 CSTPP1 CTAGE1 CTNNA2 CTSV CUL4B CUZD1 CXADR CXCR1 CYB5D2 CYP4V2 CYTH3 CYYR1 CZIB DAAM2 DARS1 DBNL DBP DCDC2C DCHS1 DCLK2 DCN DCSTAMP DCX DDIT3 DDX17 DDX5 DDX53 DEFA4 DEFB135 DEFB4B DEMA1 DENND4C DENND5B DGAT1 DGCR6 DGKG DGKI DHFR DHRS4 DHRS7 DHX16 DICER1 DIP2B DISP2 DLGAP1 DLGAP3 DLGAP5 DMRTC2 DNAAF11 DNAH11 DNAH12 DNAH3 DNAJA2 DNAJB6 DNAJC12 DNER DOCK4 DPEP2 DPH7 DPPA3 DPRX DPYSL2 DSCAM DTYMK DUSP11 DUSP14 DUSP16 DUSP5 DYNLL1 DYNLRB2 DYRK2 DYTN EAPP EBF1 EBP EDA2R EEF1D EEF2 EFCAB10 EFCAB3 EFCAB9 EFHB EFNA3 EFNB3 EHBP1 EIF1AX EIF2AK2 EIF2B1 EIF2S2 EIF2S3 EIF3B EIF3E EIF3J EIF3L EIF4A1 EIF4G2 ELAPOR2 ELMOD1 ELOVL4 EMB EMC9 EME2 EMG1 EML5 ENAM ENGASE ENHO ENO1 ENO3 ENPEP ENPP6 ENTHD1 ENTPD2 ENTPD7 ENTPD8 EPB41L2 EPGN EPPK1 EPS8 EPS8L3 ERAP1 ERCC5 ERG ERMN ERO1B ERVFRD-1 ETFRF1 ETV3 ETV5 EVA1A EXOSC7 EZH2 F11R F12 FAAP100 FADS6 FAHD1 FAM111B FAM131B FAM181A FAM20B FAM3D FAM86B1 FAM90A1 FANCA FANCG FAR2 FARSA FASTKD2 FBRS FBXO11 FBXO24 FBXW5 FCGR2A FCGR2B FCGR3A FCRLA FDCSP FEZ2 FFAR2 FGF2 FGF22 FHIP2A FIMP1 FIS1 FKBP1A FKBP8 FLNB FMO3 FN3K FNBP1L FOXRED2 FPR1 FRS2 FTH1 FTL FTSJ3 FYB1 FYRD1 FZD4 GAB3 GABRR2 GAGE12C GALK2 GALNT17 GAP43 GAS7 GATD1 GBA1 GC GCC1 GCG GCNA GDF3 GDI1 GET3 GFPT2 GFRAL GFUS GGA3 GGPS1 GGTLC2 GHITM GINS2 GJA10 GJB3 GJC1 GJD2 GJD4 GKN1 GLRA3 GNG2 GNL3 GNPNAT1 GNPTG GOLGA1 GOLGA6D GOLGA8F GOLM1 GPATCH2 GPN1 GPR12 GPR153 GPR155 GPR162 GPR180 GPS1 GPX1 GPX5 GPX6 GREM2 GRIK5 GRIN3B GRXCR1 GSTA1 GSTCD GSTM5 GTF3A GUCY1A2 GUSB GYG1 H2AC8 H3-3B H4C7 HAP1 HBZ HCN4 HDDC2 HEBP2 HEMGN HEXD HFE HGS HINT1 HJURP HLA-DMB HLA-DPA1 HLA-F HLTF HMGA2 HNF4G HNRNPA0 HNRNPA3 HNRNPC HNRNPDL HNRNPUL1 HOXA10 HPSE HRAS HRG HRH1 HS3ST2 HS3ST3B1 HS3ST4 HSD17B14 HSP90B1 HSPA12A HSPA9 HTN3 HTR3C HTR3E HTR4 HTRA2 HYDIN HYKK HYPK ICMT IDUA IER5 IFITM5 IFNK IFRD1 IFT74 IFT81 IFTAP IGF2 IGFALS IGLL5 IK IL15 IL16 IL17A IL21 IL38 IL5RA IL7 IMMP2L IMMT IMP4 IMPACT INO80E IPCEF1 IPO9 IRF7 ISCA1 ITFG1 ITGA7 ITGA8 ITIH3 JAG1 JAK2 JAM3 JMJD8 JOSD1 JRK KCND3 KCNE1 KCNF1 KCNH1 KCNH3 KCNIP1 KCNJ6 KCNK1 KCNK12 KCNK15 KCNMB3 KCNN3 KHDC4 KHSRP KIF24 KIF5A KIF5C KIF6 KIRREL2 KLHDC9 KLHL12 KLHL2 KLHL27 KLHL32 KMT2B KMT2D KMT2E KPLCE KRR1 KRT1 KRT6A KRT6B KRT6C KRT71 KRT73 KRT74 KRT75 KRT76 KRT77 KRT78 KRT79 KRT82 KRT84 KRTAP10-1 KRTAP10-6 KRTAP20-4 KRTAP5-4 KRTAP6-1 KRTAP7-1 LAGE3 LAMP2 LCP2 LDHC LGALS4 LHFPL7 LILRA6 LMAN1 LMNB2 LONP1 LPA LRCOL1 LRFN1 LRIG3 LRP12 LRPPRC LRRC3 LRRC31 LRRC47 LRRC52 LRRC71 LSAMP LSM12 LSM14A LURAP1 LYL1 LYPD5 LYPLA1 LYSMD4 LYZL1 LYZL2 LYZL6 MAB21L3 MACROH2A2 MAFB MAGI3 MAGOH MAN1B1 MAPDA MAPK8IP1 MARCKSL1 MAS1 MATN3 MATR3 MBLAC1 MBTD1 MCAM MCCD1 MCFD2 MCM6 MCRIP2 MCTP2 MCU MCUB MCUR1 MED31 MEDAG MEIOB MEIS3 MEPCE METTL23 MFN2 MFNG MICB MICU3 MIF4GD MITF MKRN1 MKRN2 MLST8 MLX MMAB MMD MMP28 MOCS3 MOSMO MRGPRX2 MRGPRX4 MRO MRPL28 MRPL37 MRPL38 MRPL51 MRPL58 MRPL9 MRPS21 MRPS25 MS4A1 MS4A12 MS4A13 MS4A14 MS4A3 MS4A5 MS4A6E MS4A8 MSANTD4 MTPAP MUCL3 MUTYH MXD3 MXRA8 MYCBPAP MYH14 MYL5 MYL6 MYLK3 MYLK4 MYO1D MYOM1 MYOZ2 MYRF NAAA NABP2 NAE1 NAGPA NALF1 NANOG NANOGNB NAT2 NAT9 NAV2 NAXD NAXE NCAM1 NCBP2L NCOA2 NCOA7 NDN NDOR1 NDUFB6 NDUFS6 NDUFV1 NECAP2 NEDD4 NEUROD4 NEUROG2 NGF NHLRC1 NLRC4 NLRP13 NLRP14 NLRP6 NMU NOL7 NOP56 NOXA1 NPFFR2 NPM1 NPTX1 NPY1R NR1H4 NR2E3 NRF1 NRIP3 NSDHL NSMCE1 NSUN2 NTMT1 NUCLEOLIN NUDT12 NUDT22 NUTF2 NXNL2 OBI1 OBP2A ODF1 ODF2 OIT3 OLFM1 OLFML2B OOSP2 OPN3 OR10A4 OR10A5 OR10H1 OR10H2 OR10H5 OR10V1 OR11L1 OR12D3 OR14A16 OR1C1 OR1J2 OR1N1 OR2A5 OR2AG1 OR2AG2 OR2AJ1 OR2AT4 OR2B11 OR2B2 OR2D2 OR2G2 OR2G6 OR2L13 OR2M3 OR2T33 OR2T4 OR2T6 OR2T8 OR2V2 OR4C13 OR4F5 OR4P4 OR52E2 OR52M1 OR6A2 OR6B3 OR6F1 OR6N1 OR7G2 OR9A2 OS9 OSBPL1A OSCP1 OSGIN2 OTUD3 P4HB PABIR3 PACC1 PADI1 PADI2 PADI3 PADI4 PAEP PAQR4 PARP4 PATE1 PATE2 PATE4 PCBP2 PCCB PCGF1 PCGF5 PCP4 PCYOX1 PCYT1A PCYT2 PDCD1LG2 PDCD6 PDE5A PDE6H PDE7B PDS5B PDSS1 PDYN PEX10 PEX11G PEX7 PFDN2 PFDN6 PFN1 PGAP1 PGAP4 PGAP6 PGBD5 PGBDF PGCKA1 PGD PHC3 PHF12 PHF2 PHGDH PIANP PID1 PIDD1 PIERCE1 PIP5K1A PIP5K1B PIP5KL1 PJVK PLAGL1 PLAGL2 PLAUR PLCB1 PLCL1 PLS3 PLSCR4 PMM2 PMPCA PMS2 PMVK PNLIPRP2 PNMA8B PNPLA3 POFUT3 POLD4 POLG2 POLR1E POLR2I POLR2J POLR2L POLR3A POTED PPAN PPIC PPIL4 PPIL6 PPM1G PPP1R12B PPP1R35 PPP2R2B PPP2R2C PPP4R1 PPP4R2 PRB1 PRB3 PRB4 PRDM4 PRDM5 PRDM6 PRELID3B PRG2 PRG3 PRICKLE4 PRIMA1 PRKAB1 PRKACA PRKD1 PRL PRMT6 PRMT8 PROC PROS1 PRPF6 PRR29 PRRC2A PRRC2C PRRT3 PRSS1 PRSS16 PRSS21 PRSS35 PRSS56 PRTG PRTN3 PSD PSEN2 PSMD6 PSMD7 PSMD9 PSMF1 PSMG2 PSORS1C1 PTAR1 PTBP1 PTGR1 PTHLH PTK6 PTPA PTPN14 PTPN23 PTPRM PTPRO PTTG1 PTTG1IP PUF60 PWP1 PWWP2B PXDN PYCR2 PYHIN1 QRFP RAB26 RAB2A RAB36 RAB40A RAB9B RABGAP1L RAD51C RANBP1 RANBP2 RASSF8 RAVER2 RBBP4 RBCK1 RBFOX3 RBM11 RBM15B RBM3 RBM39 RBM41 RBM5 RCBTB1 RCOR2 RDH11 RDX REG1B REG3G RELN REPIN1 RER1 RFC3 RFC5 RFPL4A RFX6 RGS10 RGS14 RGSL1 RHOC RHPN1 RIMKLB RIOX2 RMND1 RNASE11 RNASET2 RNF126 RNF139 RNF144B RNF150 RNF170 RNF182 RNF208 RNF31 RNF4 RNF6 RPF2 RPH3A RPL10 RPL13 RPL18A RPL21 RPL22L1 RPL30 RPL31 RPL35 RPL37 RPL37A RPL4 RPL6 RPL8 RPLP0 RPLP1 RPLP2 RPRD1B RPS11 RPS12 RPS15 RPS15A RPS2 RPS3 RPS3A RPS7 RPS8 RRAS RTCB RTEL1 RTF2 RTL8A RTN4IP1 RUNX1 RWDD2B RXFP2 RYR2 S100A13 S100A14 SAA1 SACM1L SAMD4A SAXO3 SCEL SCGB1D1 SCGB1D4 SCGB3A2 SCN8A SCRIB SDCCAG8 SDE2 SDHAF1 SDHC SEC11C SEC14L1 SEC14L4 SEC23A SEC24D SENP7 SERHL2 SERPINA1 SERPINA10 SERPINB3 SERPINB7 SERTAD3 SF1 SF3A2 SF3B3 SFTPD SGCD SGCG SH3BGR SHISA3 SHMT1 SHTN1 SIAH3 SIGLEC10 SIK2 SKIDA1 SLAIN1 SLAMF6 SLC10A2 SLC11A2 SLC17A4 SLC17A5 SLC1A2 SLC22A10 SLC22A2 SLC22A9 SLC24A5 SLC25A10 SLC25A14 SLC25A21 SLC25A22 SLC25A24 SLC25A3 SLC25A30 SLC25A43 SLC25A44 SLC25A5 SLC25A53 SLC27A4 SLC29A2 SLC30A1 SLC34A3 SLC35A1 SLC35A2 SLC35F1 SLC35F4 SLC36A3 SLC4A10 SLC4A8 SLC50A1 SLC5A8 SLC66A3 SLC6A12 SLC6A16 SLC6A3 SLC6A7 SLFN14 SLIRP SLIT3 SLURP1 SMARCD2 SMCHD1 SMIM15 SMIM43 SMPD1 SMR3A SNAPC5 SNCAIP SNRNP200 SNRPB SNRPD3 SNRPG SNTB1 SNX7 SOD1 SOX30 SOX5 SPACA6 SPAG4 SPAM1 SPATA2 SPATA22 SPATC1 SPC25 SPHK2 SPIB SPMIP10 SPTB SRCAP SREK1 SRP14 SRP9 SRPRB SRSF11 SRSF3 SSR4 SSU72 SSX2IP STAG3 STARD4 STATH STEAP1 STK35 STKLD1 STOML3 STOX1 STRIP1 STX16 STX5 SULF1 SUMF1 SUMO3 SUN3 SWAP70 SYPL1 SYPL2 TAAR5 TACR3 TAF13 TAF6L TAPBP TAPT1 TAS1R2 TAS1R3 TBC1D19 TBC1D22B TBC1D23 TBC1D31 TBC1D3F TBC1D5 TBC1D9B TBL1XR1 TBL3 TBX3 TBXA2R TCEAL4 TCHH TDRD9 TECTB TERF2IP TEX2 TEX22 TEX55 THAP12 THOP1 THSD7A TIAM1 TIGAR TIMM10B TIMMDC1 TIRAP TLK1 TLR1 TM2D3 TMA16 TMCO5A TMED3 TMEM106C TMEM114 TMEM121 TMEM154 TMEM161B TMEM178B TMEM179 TMEM18 TMEM190 TMEM191C TMEM209 TMEM243 TMEM250 TMEM252 TMEM26 TMEM33 TMEM37 TMEM39A TMEM61 TMEM74 TMEM98 TMOD3 TMPRSS11A TMPRSS11B TMPRSS11F TMPRSS9 TMSB15B TNFSF10 TNIP3 TNNT1 TNS3 TPBGL TPPP3 TPSAB1 TPSB2 TPSD1 TRAPPC4 TRDN TRHR TRIB1 TRIM15 TRIM21 TRIM31 TRIM40 TRIM41 TRIM48 TRIM50 TRIM55 TRIM58 TRIP12 TRMT10C TRMT11 TRPC3 TRPC4 TRPC5 TRPM2 TRPM3 TRUB1 TSBP1 TSC22D1 TSHB TSPAN16 TSSC4 TTC27 TTI2 TTK TTN TTPA TUBA3E TUBB TUBB3 TUBB4B TWIST2 UBAP2L UBE2E1 UBL4A UBXN1 UNC5D UNC79 UNC80 UQCRC1 UQCRFS1 UQCRH URB1 USB1 USH2A USP22 USP40 USP47 USP50 UTP11 UVSSA VCAM1 VCPIP1 VCPKMT VCX3A VEGFC VHL VMO1 VPS51 VPS53 VRK2 VSIG4 VSTM1 VTI1A WAS WASHC2C WBP1L WDFY2 WDPCP WDR38 WDSUB1 WEE1 WFDC10A WSB1 XKR8 XYLB YBX1 YIF1A YIPF1 YIPF4 YPEL1 YTHDF2 YWHAB YWHAG YWHAH YY1AP1 ZBTB39 ZBTB5 ZC3H14 ZC3HC1 ZCWPW1 ZDHHC17 ZDHHC5 ZFAT ZFP57 ZFP90 ZMAT1 ZMYND19 ZNF100 ZNF114 ZNF207 ZNF211 ZNF28 ZNF304 ZNF367 ZNF391 ZNF396 ZNF415 ZNF471 ZNF474 ZNF500 ZNF502 ZNF513 ZNF598 ZNF606 ZNF626 ZNF668 ZNF692 ZNF708 ZNF718 ZNF726 ZNF727 ZNF735 ZNF782 ZNF783 ZNF883 ZNF90 ZNHIT6 ZPR1 ZSCAN21 ZSCAN5A ZSCAN5B ZUP1 ZXDC
Column: aging-13-203158-s002.xlsx-DNA_methylation-Supplementary_Table_1D_Race_differences_in_DNA_methylation_level
Caption: showed significant resistance to paclitaxel, 5-Fluorouracil, doxorubicin and gemcitabine. The details are summarized in **Supplementary Tables 1**

Paper: PMC8266326 (part 1 of 2)
